Paper: PMC7885372
Gene lists read by software from the paper's tables and supplementary files (Rummagene). Names were converted to human gene symbols, whatever the organism studied; row order is not kept.

Column: 12953_2021_171_MOESM1_ESM.xlsx-Table_S1-Unnamed_2
Caption: A total of **1**  Additional file 1: Table S1: List of all identified proteins in CVF. Table S2. List of all identified CVF proteins in previous proteomics studies and this study. Table S3. List of all quantified proteins in CVF. Table S4. List of significantly up−/down-regulated proteins in PTB compared to control group. Table S5. List of proteases identified in CVF. Table S6. List of protease inhibitors identified in CVF. Table S7. List of raw data files from LC-MS/MS experiments
Genes (1178): A1BG, A2M, A2ML1, AAK1, ABCA1, ABCF1, ABHD14B, ABLIM1, ABRACL, ACAT2, ACE, ACLY, ACP1, ACP3, ACTB, ACTC1, ACTG1, ACTN1, ACTN4, ACTR2, ACTR3, ADIRF, ADISSP, ADSS2, AFDN, AFM, AGA, AGR2, AGRN, AGT, AHCY, AHNAK, AHNAK2, AHSG, AIF1, AK1, AK2, AKR1A1, AKR1B10, ALAD, ALB, ALDH7A1, ALDH9A1, ALDOA, ALDOC, ALOX12, ALPP, ALYREF, AMBP, AMY1A, ANP32A, ANPEP, ANXA1, ANXA11, ANXA2, ANXA3, ANXA4, ANXA5, ANXA6, ANXA7, ANXA8L1, ANXA9, AP2B1, APEH, APEX1, APOA1, APOA2, APOA4, APOB, APOBR, APOC1, APOC3, APOD, APOH, APRT, ARF1, ARF4, ARF5, ARG1, ARHGAP25, ARHGAP29, ARHGDIA, ARHGDIB, ARPC1B, ARPC2, ARPC3, ARPC4-TTLL3, ARPC5, ARSA, ARSB, ASAH1, ASPRV1, ATIC, ATP5F1B, ATP5IF1, ATP5ME, ATP5PO, ATP6V1B2, ATP6V1E1, ATP6V1G1, ATP8B2, ATRN, AZGP1, AZU1, B2M, B4GALT1, BAG3, BAIAP2, BASP1, BCAP31, BCAS1, BICDL2, BID, BIN2, BKGD, BLVRA, BLVRB, BOLA2, BPGM, BPI, BPIFB1, BPIFB2, BST1, BTF3, C11orf58, C19orf33, C1R, C1S, C1orf116, C3, C4BPA, C5, C6, C6orf132, C7, C8A, C8G, C9, CA1, CA2, CAB39, CACYBP, CALM3, CALML3, CALML5, CALR, CAMP, CAMSAP3, CANX, CAP1, CAPG, CAPN1, CAPNS1, CAPNS2, CAPS, CAPZA1, CAPZA2, CAPZB, CARD16, CARHSP1, CASP14, CASP7, CAST, CAT, CBR1, CCDC150, CCDC47, CCDC6, CCL15, CCT2, CCT4, CCT5, CCT6A, CCT7, CCT8, CD109, CD14, CD177, CD44, CD47, CD55, CD59, CD5L, CD9, CDA, CDC37, CDC42, CDC50A, CDH1, CDKN1B, CDKN2AIP, CDV3, CEACAM1, CEACAM5, CEACAM7, CEACAM8, CFD, CFH, CFHR1, CFI, CFL1, CFP, CGB2, CGN, CHCHD3, CHI3L1, CHIT1, CHMP4B, CHMP5, CILP, CKAP4, CKB, CKMT1B, CLC, CLCA4, CLEC12A, CLEC3B, CLEC5A, CLIC1, CLIC3, CLIC6, CLINT1, CLIP1, CLN5, CLTB, CLTC, CLU, CNDP2, CNFN, CNN2, CNOT12, CNP, CNPY3, COL1A1, COL1A2, COL6A1, COL6A3, CORO1A, CORO1C, COTL1, COX18, COX4I1, COX6B1, COXFA4L3, CP, CPA4, CPE, CPM, CPNE1, CPNE3, CPPED1, CPSF6, CR1, CRABP2, CRCT1, CREG1, CRIP2, CRISP3, CRNN, CROCC, CRYAB, CRYBG1, CRYBG2, CRYGS, CRYZ, CSF1R, CSF2RA, CSNK1A1, CST3, CST4, CST6, CSTA, CSTB, CTBS, CTNNA1, CTSA, CTSB, CTSC, CTSD, CTSG, CTSH, CTSL, CTSS, CTSV, CTSZ, CTTN, CUTA, CXCL5, CYB5A, CYBB, CYCS, CYP4F3, CYRIB, CYSRT1, DBI, DBNL, DCD, DCTN2, DCUN1D1, DDAH1, DDB1, DDT, DDX17, DECR1, DEFA3, DEFA4, DEK, DENR, DIAPH1, DLD, DLST, DMBT1, DMKN, DNAH11, DNAJB1, DNASE2, DNPH1, DPP3, DPP4, DPP7, DPYD, DSC2, DSC3, DSG1, DSG3, DSP, DSTN, DTD1, DUOXA2, DYNC1I2, DYNC1LI2, DYNLL1, ECH1, ECI1, ECM1, EDDM3B, EDF1, EEA1, EEF1B2, EEF1D, EEF1G, EEF2, EFEMP1, EFHD2, EGFR, EGLN1, EIF2B4, EIF4A1, EIF4B, EIF4G1, EIF4G2, EIF4H, EIF5A, EIF6, ELANE, ELOC, EML2, ENDOD1, ENO1, ENSA, EPN3, EPRS1, EPS8L1, EPS8L2, ERO1A, ERP29, ESD, EVPL, EWSR1, EZR, F11R, F12, F2, F3, FABP5, FAM107B, FAM120A, FAM25G, FARSA, FASN, FBLN1, FBP1, FCAR, FCGBP, FCGR3A, FDPS, FGA, FGB, FGG, FIS1, FKBP1A, FKBP3, FLG, FLG2, FLNA, FLNB, FMOD, FN1, FOLR1, FOLR3, FSTL1, FTH1, FUBP1, FUCA1, FUCA2, G6PD, GAA, GALNS, GANAB, GAPDH, GAPVD1, GBP6, GC, GCA, GCHFR, GDF15, GDI2, GFAP, GFUS, GGCT, GGH, GGT1, GLB1, GLG1, GLO1, GLOD4, GLRX, GLTP, GLUL, GM2A, GMDS, GMFB, GMFG, GNAI2, GNAI3, GNB1, GNB2, GNPNAT1, GNS, GORASP2, GOT1, GPI, GPX3, GRB2, GRN, GSN, GSR, GSS, GSTA3, GSTM1, GSTM4, GSTO1, GSTP1, GUSB, GYG1, H1-0, H1-2, H1-3, H1-4, H1-5, H2AC20, H2AC6, H2AZ2, H2BC15, H3-3B, H4C1, HBA1, HBA2, HBB, HBD, HBG2, HCLS1, HDGF, HEBP2, HEXA, HEXB, HINT1, HK3, HLA-B, HMGB1, HMGB2, HMGB3, HMGN1, HMGN2, HMGN4, HMOX2, HNRNPA1, HNRNPA2B1, HNRNPC, HNRNPD, HNRNPH1, HNRNPH3, HNRNPK, HNRNPM, HNRNPR, HNRNPU, HOMER2, HP, HP1BP3, HPR, HPRT1, HPX, HRG, HSP90AA1, HSP90AB1, HSPA1B, HSPA2, HSPA4, HSPA5, HSPA6, HSPA8, HSPB1, HSPB8, HSPD1, HSPE1, HSPG2, HTRA1, HYOU1, IAH1, ICAM3, IDH1, IFI30, IFT25, IGBP1, IGF2R, IGFBP1, IGFBP2, IGFBP3, IGFL1, IGLL1, IGLL5, IL16, IL1RN, IL36A, IL36G, IL36RN, IL6ST, ILF2, ILF3, IMPA1, IQGAP1, ITGAM, ITGB2, ITIH1, ITIH2, ITIH4, ITPA, IVL, JCHAIN, JPT1, JPT2, JUP, KATNAL2, KCTD12, KHDRBS1, KHSRP, KIF5B, KLK10, KLK11, KLK12, KLK13, KLK3, KLK6, KLK7, KLK8, KLKB1, KNG1, KPNB1, KRT1, KRT10, KRT13, KRT14, KRT15, KRT16, KRT17, KRT18, KRT19, KRT2, KRT23, KRT3, KRT4, KRT5, KRT6A, KRT6B, KRT6C, KRT7, KRT73, KRT76, KRT78, KRT8, KRT80, KRT9, KRTDAP, LAD1, LAMP1, LAMP2, LASP1, LBP, LCE3D, LCN2, LCP1, LDHA, LDHB, LEMD2, LGALS1, LGALS3, LGALS3BP, LGALS7, LGMN, LHPP, LMAN2, LMNA, LMNB1, LMO7, LNPK, LOC102724971, LRG1, LRRC20, LRRC59, LRRFIP1, LSM5, LSP1, LTA4H, LTF, LTK, LUM, LXN, LY6D, LY6G6C, LYN, LYPD2, LYPD3, LYPLA1, LYZ, MACROH2A1, MAN2B1, MAN2B2, MANF, MAP2, MAP4, MAPRE1, MARCKS, MARCKSL1, MAST4, MATR3, MDH1, MDH2, ME1, METAP2, MFGE8, MGAM, MIF, MIX23, MME, MMP8, MMP9, MNDA, MPO, MPST, MSLN, MSMB, MSN, MST1, MTAP, MTPN, MUC1, MUC16, MUC4, MUC5AC, MUC5B, MUC6, MVB12A, MVP, MYDGF, MYH10, MYH14, MYH4, MYH9, MYL12A, MYL6, MYO18A, MYO6, NACA, NADK, NAMPT, NANS, NAPRT, NAXE, NCCRP1, NCF4, NDRG1, NDRG2, NDUFS5, NECTIN1, NEDD8, NHERF1, NHLRC3, NIBAN2, NME1-NME2, NONO, NPC2, NPEPPS, NPM1, NQO2, NSFL1C, NT5C2, NT5E, NUCB1, NUCKS1, NUCLEOLIN, NUDT1, NUDT16, NUDT21, NUDT5, NUMA1, NUTF2, NXF1, OCLN, OLA1, OLFM4, OLR1, ORM1, ORM2, OSTF1, OVGP1, P4HB, PABPC1, PABPN1, PADI1, PADI4, PAEP, PAFAH1B1, PAFAH1B2, PAICS, PAK2, PAM, PANK2, PAPSS2, PARK7, PAXX, PCBD1, PCBP1, PCBP2, PCNP, PCOLCE, PDAP1, PDCD5, PDCD6, PDCD6IP, PDIA3, PDIA6, PDLIM1, PDLIM2, PDLIM5, PDS5B, PDXK, PEBP1, PEF1, PFDN1, PFDN2, PFDN4, PFDN6, PFN1, PGAM1, PGD, PGK1, PGLS, PGLYRP1, PGLYRP2, PGM1, PGM2, PHGDH, PHOX2B, PI3, PI4K2A, PIGR, PIP, PKM, PKP1, PKP3, PLAUR, PLBD1, PLEC, PLEK, PLG, PLIN3, PLS3, PLXNB2, PNP, PODXL, POF1B, PON1, PPA1, PPIA, PPIB, PPL, PPP1R12A, PPP1R13L, PPP1R14B, PPP1R2, PPP3CA, PRAM1, PRCP, PRDX1, PRDX2, PRDX3, PRDX5, PRDX6, PRG2, PRIM2, PRKAR2A, PROM1, PRSS22, PRSS27, PRSS8, PRTN3, PSAP, PSCA, PSMA1, PSMA2, PSMA3, PSMA4, PSMA5, PSMA6, PSMA7, PSMB1, PSMB2, PSMB3, PSMB4, PSMB5, PSMB6, PSMB9, PSMC2, PSMC4, PSMD1, PSMD2, PSMD9, PSME1, PSPH, PTBP1, PTGDS, PTGR1, PTMA, PTMS, PTPRC, PTPRJ, PTX3, PYCARD, PYGL, PYM1, PZP, QPCT, QSOX1, RAB10, RAB11A, RAB11FIP1, RAB14, RAB1B, RAB27A, RAB2A, RAB44, RAB5A, RAB5B, RAB6A, RAB7A, RAC1, RAC2, RAD23B, RALB, RALY, RAN, RAP1A, RBM8A, RBMX, RBP4, RCC2, RDX, RETN, RHOA, RIDA, RNASE1, RNASE2, RNASE3, RNASET2, RNH1, RNPEP, RPE, RPIA, RPL10, RPL10A, RPL11, RPL12, RPL13, RPL13A, RPL14, RPL17, RPL18, RPL19, RPL21, RPL22, RPL23, RPL23A, RPL24, RPL27A, RPL28, RPL29, RPL4, RPL5, RPL6, RPL7, RPL7A, RPL8, RPLP0, RPLP1, RPLP2, RPS10, RPS11, RPS12, RPS13, RPS14, RPS15, RPS17, RPS18, RPS19, RPS2, RPS20, RPS25, RPS27, RPS3, RPS3A, RPS4X, RPS5, RPS6, RPS7, RPSA, RPTN, RRBP1, RTN4, RUVBL1, S100A10, S100A11, S100A12, S100A13, S100A14, S100A16, S100A2, S100A4, S100A6, S100A7, S100A8, S100A9, S100P, SAA1, SACK1A, SARNP, SBDS, SBSN, SCAMP1, SCARA3, SCEL, SCGB1D2, SCGB2A1, SCP2, SDCBP, SDCBP2, SELENBP1, SEMG1, SEMG2, SEPTIN7, SERBP1, SERPINA1, SERPINA3, SERPINA5, SERPINA6, SERPINA7, SERPINB1, SERPINB10, SERPINB12, SERPINB13, SERPINB2, SERPINB3, SERPINB4, SERPINB5, SERPINB6, SERPINB7, SERPINB8, SERPINC1, SERPIND1, SERPINF1, SERPINF2, SERPING1, SET, SF1, SF3A1, SFN, SFPQ, SH3BGRL, SH3BGRL2, SH3BGRL3, SH3BP1, SHBG, SHROOM3, SIAE, SIRPA, SKAP2, SLC25A11, SLC25A5, SLC34A2, SLC44A4, SLPI, SLTM, SLURP1, SLURP2, SMARCC2, SMIM22, SNAPIN, SNRPA, SNRPA1, SNRPD3, SNRPG, SOD1, SOD2, SOD3, SORBS2, SORD, SPINK5, SPINK7, SPINT1, SPRR1A, SPRR1B, SPRR2A, SPRR2D, SPRR2F, SPRR3, SPTAN1, SPTBN1, SPTBN2, SRI, SRP14, SRP72, SRSF1, SRSF2, SRSF3, SRSF7, ST13, ST14, STIM1, STIP1, STK10, STMN1, STMN2, STOM, STX12, STX7, STX8, SUMO2, SYNCRIP, SYNE1, TACC2, TACSTD2, TAGLN2, TALDO1, TBCA, TCF20, TCN1, TCP1, TF, TFF3, TGM1, TGM2, TGM3, THRAP3, THSD4, THYN1, TIAL1, TIMP1, TIMP2, TJP1, TJP2, TKFC, TKT, TLN1, TMA7, TMED7-TICAM2, TMOD3, TMPO, TMPRSS11A, TMPRSS11B, TMPRSS11D, TMPRSS11E, TMSB10, TMSB4X, TNC, TOLLIP, TOM1, TP53I3, TPD52L1, TPD52L2, TPI1, TPM3, TPM4, TPP1, TRA2B, TRIM29, TRIM33, TRIP10, TSPAN1, TTC9, TTN, TTR, TUBA1B, TUBA4A, TUBB, TUBB3, TUFT1, TWF2, TXLNA, TXN, TXNDC17, TXNRD1, TYMP, UACA, UBA1, UBA6, UBC, UBE2D2, UBE2L3, UBE2N, UBE2V1, UBE2V2, UBL4A, UBQLN1, UBXN4, UFM1, UGDH, UGGT1, UGP2, UQCRH, URB1, USP14, UTRN, UTS2, VAMP8, VAPA, VASN, VASP, VAT1, VCL, VCP, VIM, VNN1, VNN2, VPS4B, VSIG10L, VTA1, VTN, WARS1, WAS, WASF2, WDR1, WFDC2, WIPF1, XRCC5, XRCC6, YBX1, YBX3, YLPM1, YWHAB, YWHAE, YWHAG, YWHAH, YWHAZ, ZG16B, ZNF185, ZNF207, ZNF648, ZNF714, ZYX

Column: 12953_2021_171_MOESM1_ESM.xlsx-Table_S3-Unnamed_2
Genes (907): A1BG, A2M, A2ML1, ABCA1, ABLIM1, ACAT2, ACLY, ACP1, ACP3, ACTB, ACTC1, ACTN1, ACTN4, ACTR2, ACTR3, ADIRF, ADISSP, ADSS2, AFDN, AFM, AGRN, AGT, AHCY, AHNAK, AHNAK2, AHSG, AIF1, AK2, AKR1A1, AKR1B10, ALAD, ALB, ALDH7A1, ALDH9A1, ALDOA, ALDOC, ALOX12, ALYREF, AMBP, AMY1A, ANP32A, ANPEP, ANXA1, ANXA11, ANXA2, ANXA3, ANXA4, ANXA5, ANXA6, ANXA7, ANXA8L1, ANXA9, AP2B1, APEH, APEX1, APOA1, APOA2, APOA4, APOB, APOBR, APOC1, APOD, APOH, APRT, ARF1, ARF4, ARG1, ARHGAP25, ARHGAP29, ARHGDIA, ARHGDIB, ARPC1B, ARPC2, ARPC3, ARPC4-TTLL3, ARPC5, ARSA, ARSB, ASAH1, ATP5IF1, ATP5PO, ATP6V1G1, ATRN, AZGP1, AZU1, B2M, B4GALT1, BAG3, BASP1, BCAP31, BIN2, BKGD, BLVRA, BPI, BPIFB1, BST1, C1R, C1orf116, C3, C4BPA, C5, C6, C6orf132, C7, C8A, C8G, C9, CA1, CA2, CAB39, CALM3, CALML3, CALML5, CALR, CAMP, CAMSAP3, CANX, CAP1, CAPG, CAPN1, CAPNS1, CAPNS2, CAPZA1, CAPZA2, CAPZB, CASP14, CASP7, CAST, CAT, CCDC150, CCDC47, CCDC6, CCT2, CCT5, CCT6A, CCT8, CD109, CD14, CD177, CD44, CD47, CD55, CD59, CD5L, CD9, CDA, CDC37, CDC42, CDH1, CDV3, CEACAM1, CEACAM5, CEACAM7, CEACAM8, CFD, CFH, CFHR1, CFI, CFL1, CFP, CHCHD3, CHI3L1, CHIT1, CHMP5, CILP, CKAP4, CLC, CLCA4, CLEC12A, CLEC3B, CLIC1, CLIC3, CLIC6, CLINT1, CLIP1, CLTB, CLTC, CLU, CNDP2, CNFN, CNN2, CNOT12, COL1A2, COL6A3, CORO1A, CORO1C, COTL1, COX18, COX6B1, CP, CPA4, CPM, CPNE3, CPPED1, CPSF6, CR1, CRABP2, CRCT1, CREG1, CRISP3, CRNN, CROCC, CRYAB, CRYBG1, CRYBG2, CRYGS, CST3, CST6, CSTA, CSTB, CTBS, CTNNA1, CTSA, CTSB, CTSC, CTSD, CTSG, CTSH, CTSS, CTSV, CTSZ, CTTN, CUTA, CYBB, CYCS, CYP4F3, CYRIB, CYSRT1, DBI, DBNL, DCD, DCTN2, DDAH1, DDB1, DDT, DECR1, DEFA3, DEFA4, DIAPH1, DLD, DMBT1, DMKN, DNAJB1, DNPH1, DPP3, DPP4, DPP7, DPYD, DSC2, DSC3, DSG1, DSG3, DSP, DSTN, DTD1, DYNC1I2, DYNLL1, ECI1, ECM1, EDF1, EEA1, EEF1D, EEF1G, EEF2, EFHD2, EGFR, EIF2B4, EIF4A1, EIF4G1, EIF4H, EIF5A, EIF6, ELANE, ENDOD1, ENO1, ENSA, EPN3, EPRS1, EPS8L1, EPS8L2, ERO1A, ERP29, ESD, EVPL, EZR, F11R, F12, F2, FABP5, FAM107B, FAM25G, FASN, FBLN1, FBP1, FCAR, FCGBP, FCGR3A, FDPS, FGA, FGB, FGG, FKBP1A, FKBP3, FLG, FLG2, FLNA, FLNB, FN1, FOLR1, FOLR3, FUBP1, FUCA1, G6PD, GAA, GALNS, GANAB, GAPDH, GBP6, GC, GCA, GDF15, GDI2, GFAP, GGCT, GGH, GGT1, GLG1, GLO1, GLOD4, GLRX, GLUL, GM2A, GMFB, GMFG, GNAI2, GNB1, GNB2, GNPNAT1, GNS, GOT1, GPI, GPX3, GRB2, GRN, GSN, GSR, GSS, GSTM1, GSTM4, GSTO1, GSTP1, GUSB, GYG1, H1-0, H1-2, H1-3, H1-4, H1-5, H2AC20, H2BC15, H3-3B, H4C1, HBA1, HBA2, HBB, HBD, HCLS1, HDGF, HEBP2, HEXA, HEXB, HINT1, HK3, HMGB2, HMGB3, HMGN1, HMGN2, HMGN4, HMOX2, HNRNPA1, HNRNPA2B1, HNRNPC, HNRNPD, HNRNPH1, HNRNPH3, HNRNPK, HNRNPM, HP, HP1BP3, HPRT1, HPX, HRG, HSP90AA1, HSP90AB1, HSPA1B, HSPA2, HSPA4, HSPA5, HSPA6, HSPA8, HSPB1, HSPB8, HSPD1, HSPE1, HSPG2, IAH1, ICAM3, IDH1, IFI30, IGF2R, IGFBP3, IGFL1, IGLL1, IGLL5, IL1RN, ILF3, IMPA1, IQGAP1, ITGAM, ITGB2, ITIH1, ITIH2, ITIH4, IVL, JCHAIN, JPT2, JUP, KCTD12, KHSRP, KLK10, KLK11, KLK13, KLK3, KLK6, KLK7, KLK8, KLKB1, KNG1, KRT1, KRT10, KRT13, KRT14, KRT15, KRT16, KRT17, KRT18, KRT19, KRT2, KRT4, KRT5, KRT6A, KRT6B, KRT6C, KRT78, KRT8, KRT80, KRT9, LAD1, LAMP1, LAMP2, LASP1, LCE3D, LCN2, LCP1, LDHA, LDHB, LGALS1, LGALS3, LGALS3BP, LGALS7, LHPP, LMNA, LMNB1, LMO7, LNPK, LOC102724971, LRG1, LRRC20, LRRFIP1, LSP1, LTA4H, LTF, LTK, LUM, LXN, LY6D, LYN, LYPD2, LYPD3, LYPLA1, LYZ, MACROH2A1, MAN2B1, MAN2B2, MANF, MAP4, MAPRE1, MARCKS, MAST4, MDH1, MDH2, METAP2, MGAM, MIF, MIX23, MMP8, MMP9, MNDA, MPO, MSMB, MSN, MST1, MTAP, MTPN, MUC1, MUC16, MUC4, MUC5AC, MUC5B, MUC6, MVB12A, MVP, MYDGF, MYH14, MYH4, MYH9, MYL12A, MYL6, NADK, NAMPT, NAPRT, NAXE, NCCRP1, NDRG1, NEDD8, NHERF1, NHLRC3, NIBAN2, NME1-NME2, NPC2, NPEPPS, NPM1, NQO2, NSFL1C, NUCKS1, NUCLEOLIN, NUDT16, NUDT5, NUMA1, NUTF2, NXF1, OLFM4, OLR1, ORM1, ORM2, P4HB, PADI1, PADI4, PAEP, PAFAH1B1, PAFAH1B2, PAICS, PAK2, PAM, PARK7, PAXX, PCBD1, PCBP1, PCBP2, PCNP, PCOLCE, PDAP1, PDCD5, PDCD6, PDCD6IP, PDIA3, PDIA6, PDLIM1, PDLIM2, PDLIM5, PEBP1, PFN1, PGAM1, PGD, PGK1, PGLS, PGLYRP1, PGLYRP2, PGM1, PGM2, PHGDH, PHOX2B, PI3, PI4K2A, PIGR, PIP, PKM, PKP1, PKP3, PLAUR, PLBD1, PLEC, PLEK, PLG, PLIN3, PLS3, PLXNB2, PNP, PODXL, POF1B, PPA1, PPIA, PPIB, PPL, PPP1R12A, PPP1R13L, PPP1R2, PRCP, PRDX1, PRDX2, PRDX3, PRDX5, PRDX6, PRIM2, PROM1, PRSS27, PRTN3, PSAP, PSMA1, PSMA2, PSMA3, PSMA4, PSMA5, PSMA6, PSMA7, PSMB1, PSMB2, PSMB3, PSMB4, PSMB5, PSMB6, PSMB9, PSMC2, PSMD1, PSMD9, PSME1, PSPH, PTBP1, PTGDS, PTMA, PTMS, PTPRC, PTPRJ, PTX3, PYCARD, PYGL, PZP, QPCT, QSOX1, RAB10, RAB11A, RAB11FIP1, RAB14, RAB1B, RAB27A, RAB2A, RAB5A, RAB6A, RAB7A, RAC1, RAC2, RAD23B, RAN, RAP1A, RBMX, RBP4, RDX, RETN, RHOA, RIDA, RNASE1, RNASE2, RNASE3, RNASET2, RNH1, RPE, RPIA, RPL10, RPL10A, RPL12, RPL13, RPL14, RPL17, RPL18, RPL21, RPL22, RPL23A, RPL24, RPL27A, RPL28, RPL29, RPL4, RPL5, RPL6, RPL7, RPL7A, RPL8, RPLP2, RPS10, RPS11, RPS12, RPS13, RPS14, RPS15, RPS18, RPS19, RPS2, RPS20, RPS25, RPS27, RPS3, RPS4X, RPS5, RPSA, RPTN, RRBP1, RTN4, RUVBL1, S100A10, S100A11, S100A12, S100A13, S100A14, S100A16, S100A2, S100A4, S100A6, S100A7, S100A8, S100A9, S100P, SAA1, SARNP, SBDS, SBSN, SCARA3, SCEL, SCGB1D2, SCGB2A1, SCP2, SDCBP, SDCBP2, SELENBP1, SEMG1, SEMG2, SERBP1, SERPINA1, SERPINA3, SERPINA6, SERPINA7, SERPINB1, SERPINB10, SERPINB12, SERPINB13, SERPINB2, SERPINB3, SERPINB4, SERPINB5, SERPINB7, SERPINB8, SERPINC1, SERPIND1, SERPINF1, SERPINF2, SERPING1, SF3A1, SFN, SH3BGRL, SH3BGRL2, SH3BGRL3, SHBG, SIRPA, SLPI, SLURP1, SLURP2, SMIM22, SNRPA, SNRPD3, SOD1, SOD2, SPINK5, SPINK7, SPINT1, SPRR1A, SPRR1B, SPRR2A, SPRR2D, SPRR2F, SPRR3, SPTAN1, SPTBN1, SPTBN2, SRI, SRSF1, SRSF2, SRSF3, SRSF7, STIP1, STMN1, STX12, STX7, SUMO2, SYNCRIP, SYNE1, TACSTD2, TAGLN2, TALDO1, TBCA, TCF20, TCN1, TCP1, TF, TFF3, TGM1, TGM3, THSD4, TIAL1, TIMP1, TIMP2, TJP1, TJP2, TKT, TLN1, TMA7, TMED7-TICAM2, TMOD3, TMPO, TMPRSS11A, TMPRSS11B, TMPRSS11D, TMPRSS11E, TMSB10, TMSB4X, TOLLIP, TP53I3, TPD52L2, TPI1, TPM3, TPM4, TPP1, TRA2B, TRIM29, TRIM33, TRIP10, TSPAN1, TTC9, TTN, TTR, TUBA1B, TUBA4A, TUBB, TUFT1, TXLNA, TXN, TXNDC17, TYMP, UBA1, UBC, UBE2D2, UBE2L3, UBE2V1, UBE2V2, UBL4A, UFM1, UGDH, UGP2, USP14, UTRN, UTS2, VAMP8, VAPA, VASN, VASP, VAT1, VCL, VCP, VIM, VNN2, VPS4B, VSIG10L, VTA1, VTN, WARS1, WAS, WDR1, WFDC2, WIPF1, XRCC5, YWHAB, YWHAE, YWHAG, YWHAZ, ZNF185, ZNF207, ZNF648, ZNF714, ZYX

Column: 12953_2021_171_MOESM1_ESM.xlsx-Table_S4-Unnamed_2
Genes (50): A1BG, ACP1, AGT, APEX1, ARSB, BST1, CCT2, CLCA4, CP, CPM, CREG1, DCD, DMBT1, DPP4, DSTN, EPS8L2, FCAR, FLG, FLG2, GDF15, GLUL, GNB1, HSPA6, IMPA1, KRT1, KRT10, KRT14, KRT17, KRT2, KRT9, LCE3D, LRRFIP1, METAP2, RAC1, RPLP2, RPTN, S100A10, S100P, SDCBP2, SERPINB2, SERPINB7, SPRR2D, SYNCRIP, TF, TGM3, TOLLIP, TP53I3, TRIM33, VAMP8, ZNF185

Column: 12953_2021_171_MOESM1_ESM.xlsx-Table_S5-Unnamed_2
Genes (92): ACE, AGA, ANPEP, APEH, ASPRV1, AZU1, C1R, C1S, C3, CAPN1, CAPNS2, CASP14, CASP7, CFD, CFI, CFP, CLC, CLCA4, CNDP2, CPA4, CPE, CPM, CTSA, CTSB, CTSC, CTSD, CTSG, CTSH, CTSL, CTSS, CTSV, CTSZ, DCD, DPP3, DPP4, DPP7, ELANE, F12, F2, GGH, HTRA1, KLK10, KLK11, KLK12, KLK13, KLK3, KLK6, KLK7, KLK8, KLKB1, LGMN, LTA4H, LTF, MME, MMP8, MMP9, MST1, NPEPPS, NUDT16, PARK7, PDIA3, PIP, PLG, PRCP, PRSS22, PRSS27, PRSS8, PRTN3, PSMA1, PSMA2, PSMA3, PSMA4, PSMA5, PSMA6, PSMA7, PSMB1, PSMB2, PSMB3, PSMB4, PSMB5, PSMB6, PSMB9, PYCARD, RNPEP, ST14, THSD4, TMPRSS11A, TMPRSS11B, TMPRSS11D, TMPRSS11E, TPP1, USP14

Column: 12953_2021_171_MOESM1_ESM.xlsx-Table_S6-Unnamed_2
Genes (53): A2M, A2ML1, AGT, AHSG, AMBP, C3, C5, CD109, COL6A3, CST3, CST4, CST6, CSTA, CSTB, GAPDH, HRG, ITIH1, ITIH2, ITIH4, KNG1, LTF, LXN, PEBP1, PI3, PRDX3, PRDX5, PZP, SERPINA1, SERPINA3, SERPINA6, SERPINA7, SERPINB1, SERPINB10, SERPINB12, SERPINB13, SERPINB2, SERPINB3, SERPINB4, SERPINB5, SERPINB7, SERPINB8, SERPINC1, SERPIND1, SERPINF1, SERPINF2, SERPING1, SLPI, SPINK5, SPINT1, TIMP1, TIMP2, USP14, WFDC2
